Paper: PMC7667352
Source: Rummagene, which extracts columns of genes from supplementary tables. Genes are given as human symbols even where the study used another organism, and not in the table's order.

Column: MGG3-8-e1479-s001.docx-1-Associated_disease_phenotype_Inheritance
Caption: p.G4489S and p.M4853V mutants are located within the fibronectin type III domain (FN3). Figure **S1**  Supplementary Material  Click here for additional data file
Genes (8): NPHP4 CNGB1 CTSD WHRN PCDH15 PDE6B CDH23 EYS
